Source: Rummagene, which extracts columns of genes from supplementary tables. Genes are given as human symbols even where the study used another organism, and not in the table's order.

Genes (10): ACACA ACSL4 CPT1B DGAT1 ELOVL4 FABP4 FASN LPL MYH7 SREBF1
Column: v1.xml-Table_1-Gene

Paper: PMC13547610
